Gene lists read by software from the paper's tables and supplementary files (Rummagene). Names were converted to human gene symbols, whatever the organism studied; row order is not kept.

Genes (311): CASC3, PPP1R26, IKZF3, PITPNA, STAT5A, CCNL2, PRR12, PTPN9, NECTIN2, CBX1, UAP1L1, ATXN1, ZPLD1, UBE2D1, ITPR1, CAMK2D, TMEM144, ATAD3A, ZBTB46, MACF1, CNBD1, CEP70, TNFRSF19, NLGN1, KEAP1, L3MBTL3, ADAM7, DOCK7, SNN, CLTC, FBXO42, EIF3I, USP25, MGA, SEC61A1, ADAM15, ATG2B, SAFB, SESN1, DPH5, SLC30A10, TPM4, VWF, BUB1, CENPU, ANKRD13A, SEC23B, LEF1, CNN2, MAP3K8, CNBP, ANK3, MAOA, TUBB4B, DNAAF5, ZFY, ZFAND3, DENND1B, ECT2, CYC1, CNTNAP4, CFAP69, TRIM2, UNC13B, DAXX, USP9X, BRAT1, CPT1A, PDE9A, PTOV1, TRMT112, STXBP5L, THSD4, TTC39B, NCAM2, SLC2A12, ZMYND8, HERC4, ERGIC2, FNIP2, BDP1, MYO1B, ASZ1, ARHGDIA, AKAP5, GATA2, UVSSA, C11orf68, FLNB, COPA, EHMT1, SEC16A, TOP2A, CBFA2T2, HOXB13, MTHFD2, EEF1G, VARS1, CASD1, LARP7, RNF34, PTK7, ASCC3, LIN7A, TMEM205, TBPL1, NRXN1, ZNF595, TUBA4A, IFT57, TAP2, ECI2, LOC102724594, CDK8, NBL1, MARK1, ARHGEF26, THRB, SWAP70, THAP8, SULT1A1, NECTIN3, PEX10, EFNA4, PBK, FSTL5, RBM15B, ALDOA, DICER1, ARL8B, ALDOC, DDIT3, KCNN2, DYNC2H1, XBP1, KDM2B, ZNF668, ACSL3, TCF12, CHD3, MZF1, S100A13, PNPLA7, KTN1, LONRF2, B4GALT5, EPHA3, SS18, ALMS1, ROBO1, GPI, LRRC37A3, BACH1, CDK1, LPAR6, CLK2, POLR2M, BLVRB, PEX6, PTPN12, KIAA2013, SERPINI1, TP53INP1, SPTBN2, FAM120B, TUBA1B, ZBTB45, AP2B1, LGALS3BP, WDFY3, ISG15, MAP4, FGFRL1, CILK1, SLC22A10, PCGF3, SLC4A7, ALCAM, ECI1, CPEB3, GARRE1, LRRC59, ATR, MPZL3, CHTOP, CALCOCO2, SLC7A11, GTF2I, ZDHHC14, HIBCH, MVP, NUSAP1, PLOD1, TRPS1, FOLH1, RALGPS2, RELN, TCF3, CCS, ATP1B1, ERN1, SPON2, RELA, TMEM184A, PPA2, ABHD2, RGPD5, MBNL3, PPP1R16A, MMP16, TDRKH, KLK15, OSBPL8, MECP2, TCF19, GRHL2, KLK2, CCDC148, MORC4, RNF41, BTBD2, PCCA, SAMD13, GALK1, PIAS2, NAV3, MPC2, TAX1BP1, MANEA, SH3RF1, WDFY2, RNF144B, C12orf60, WDR62, KLK4, UBR4, IL1RAPL1, LRBA, LRRC42, SETX, NDUFV2, CDC45, PLXDC2, FAM76B, MBOAT2, KNTC1, NRG3, CCDC149, BRINP3, ACACA, ALOXE3, ZNF680, RTN4RL1, CANX, ILRUN, COL5A2, SORBS2, CDC42BPA, ESYT1, CPNE3, OSTC, TALDO1, SLC3A2, BLTP3A, CASK, DDX17, EPHB4, P4HB, PSME2, OR51E2, NXN, TXNDC5, PRKCA, TUBG1, PRCP, PTPRR, LMAN2, ANKRD65, SH3BGR, SLC4A2, COBLL1, PTPDC1, CSNK1G2, RTF1, EDEM3, MOV10L1, ZNF628, SLC25A33, GOLGB1, PYGL, LPCAT3, ITGA6, ARHGAP39, GASK1B, PCK2, PRAC2, NVL, ABCA3, SCHIP1, FUZ, ERVK3-1, USP54, ARF6, FKBP5, DIPK1B, GTPBP2, GBF1, TBC1D24, MICOS10, ENSA, TPI1
Column: pnas.2114324119.sd01.xlsx-VBIMPeakGenesSigDifExp-GeneName; pnas.2114324119.sd01.xlsx-VBIMPeakGenesSigDifExp-gene

Genes (2155): RHOU, ERN1, BEX2, ALAS1, SPTBN5, ATP6V0B, FAM131B, MANEA, ZSWIM3, ZBBX, TRMT112, KLK15, APOL3, AP2S1, HTRA1, LAMA3, SEC24D, HMGA1, C1orf115, NIPAL2, PPP2R5B, PEX10, ZNF358, LOC102724594, RHOBTB3, UGT2B28, NPIPA2, GPR153, SLC37A3, ITPRID2, GBE1, RSAD2, NAPA, RRBP1, SNX10, ADAMTS17, XPR1, ATF6, GDF15, ERP44, ZNF554, CELSR2, ERO1B, COL5A2, ARFGEF3, ALX4, CHTOP, ACVR2B, POLQ, BARD1, SAT1, EPHX4, PLA2G4F, SLC16A7, SOAT1, UBE2T, CASK, QSOX1, PGGHG, BLTP1, SELENOF, CANX, DCHS2, RDH11, FOS, CDCA2, SMAD6, ATG2B, CTNNA3, EMC1, PLEKHG2, NCEH1, YWHAZ, DMXL1, TNFSF15, MARK1, KCNG1, ZSWIM4, HSPB1, NPIPB4, TRIM2, HOXA10, PTTG1, CEBPB, NFE2L1, ST6GALNAC1, MGST1, DYRK1B, GPSM1, SH3RF1, RGS19, UGT8, FBXO15, EBF3, CNN2, CYP2S1, GNG5, HENMT1, TNNT1, LRRC61, WDR17, ENTREP3, GET3, CLNS1A, CDK8, SAFB, CYP11A1, NMB, PEX2, MEF2A, TMEM205, ERGIC2, NAP1L3, SSR3, SLC9A1, ITPRIP, HSPD1, NCAPD3, ZC2HC1A, FTL, MAPKAPK2, HLA-C, KIAA0040, RNH1, SLC30A1, FDFT1, SLC9A2, EYA2, PARP14, KNL1, MYORG, BMX, PHLDB1, SLC2A1, ATAD2, ARHGAP5, ROR2, AP1S1, ZNF628, EBF2, MDN1, FRMD3, FYN, CDK1, STK39, NARS1, H3C10, NUDT7, MEX3A, C17orf100, STK38L, GADD45A, IER2, ANKRD37, XRN1, TNFRSF14, VWA2, NMNAT2, UBE2C, ADGRG6, PPP1R9B, ZNF736, SUSD6, RPL11, MORC4, TWIST1, H3-3A, ATP7A, TMPRSS2, PLEKHA2, SH3BGRL, EPB41L4A, RNF224, ST7, NPC1, PYCR1, EDEM3, RNF44, SURF4, UGT2B15, FNDC3B, BTAF1, BLCAP, LRIF1, NEBL, TP53INP1, SDC2, BPHL, CCDC148, GDI2, BRI3BP, NEDD4L, MCM6, PDIA2, VILL, APBB1, OSBPL8, LRRC4C, CCNA2, CYB5R1, SPRY1, PRRG4, CDC20, LIN7A, UVSSA, PHF2, TMEM250, MBP, VEGFB, ACTL10, SINHCAF, POTEF, GAN, ATP10D, CNFN, SPDEF, SLC29A3, TUBB, PCDH1, DENND1B, ATR, KEAP1, DNAAF5, JUN, NDC80, TFRC, NDUFV2, ATP2B4, KCNH8, RHEBL1, TPI1, SCARA3, GLYATL2, SPTBN2, TMEM106B, DMGDH, TMEM98, C12orf60, KLHL23, BRINP3, PYGL, GARRE1, GREB1, ANXA2, ZNF460, TMEM41B, BRDT, HEPACAM, RGS2, ULK3, SLC48A1, H1-3, ABLIM1, B4GAT1, BMPR1B, OR51E2, ZNF680, CLDN3, SC5D, ZMAT5, ACKR3, CCDC80, ZCCHC3, GMFG, CCNB2, LPAR3, MRPL41, SLC29A2, GIMAP6, AMDHD1, GHDC, RCN1, MSMB, SDE2, ZPLD1, ALOXE3, CNKSR3, FRAS1, VAV3, ACOT11, CERK, IDH1, MAOA, ETV1, UGT2B17, CSNK1G2, STON1, EIF3F, AACS, ZNF672, GOLT1A, BCHE, JAG1, ELK4, ALCAM, ADRA1A, RTN4RL1, ADAMTS1, MPI, CCPG1, LRRC31, HOXB9, CIART, CDC42SE1, STING1, HOXC13, CCNG2, SETX, NHLRC1, NRXN1, SNAP91, CYP39A1, ECT2, COX7B2, ARHGDIA, TMEM108, MSX2, DCXR, HM13, STK26, SEL1L, ZC3HAV1L, ENPP5, NEK1, ZNF865, PARP16, NFIB, TFR2, MICOS10, EPB41L3, CLTC, SIPA1, MFAP1, USP54, PBK, MPC2, SLC1A3, TAP2, ACOX2, TMTC2, OR51E1, MVP, E2F2, PRKCA, ISG20, ARHGAP22, CDPF1, ANKRD13A, MT1G, UGT2B4, PPP1CA, KDM4D, GOLGA8B, CNTLN, CTDSP1, PDE3B, SERPINA3, IFIT3, DNAAF3, BID, GPT2, EIF3I, KLF13, UAP1L1, CA13, GATD3, PEX6, GGH, MARCKSL1, EPHA3, PLEKHB1, MT1X, HS3ST1, NRIP1, IRF2BPL, NADK2, SCNN1A, CDC6, HSPA13, GNA12, ARF4, GSC, FADS1, HTR2C, NCKAP1, MAPK11, ACSS1, PEG3, ZNF778, GPC1, P2RX5, CLUH, ERCC3, RALGDS, GYG1, DAD1, PGM2L1, APLN, IRF2BP1, FOLH1, STOX2, SDC1, LRRCC1, AK5, HERPUD1, CSK, STAT5A, NXF2B, KMT5A, TESC, HUWE1, RBPMS, PALMD, FAM3B, RAB3B, PPDPF, SWAP70, SNX7, NFU1, SFXN3, INTS7, KLF3, HJURP, CCDC171, DBN1, ARHGEF25, SORD, EAF2, H2AC11, ZBTB46, AIFM1, GSDMD, GSTT2B, PHETA1, XBP1, ANLN, PATZ1, SGPP1, ZDHHC14, ARL4A, PDE10A, PYCR3, NRARP, CNTNAP3, SLC44A4, OSBP, CILK1, ARF1, NNT, RCN2, FUT8, TET1, MAP3K21, TMPRSS6, APBA2, GSAP, MOCS2, SLC7A11, SHFL, TUBGCP3, NDRG1, RELL2, FAAP100, H3-5, CLU, PTPRJ, USF2, RALGAPB, WDR62, PYROXD2, BNIP3, FAM168A, TDRD1, TMPRSS11E, ANXA7, HSPA1B, GNA13, OGFR, VIM, SLC38A1, CHPF, H4C16, GIMAP2, RAB39B, PTPN9, MBOAT2, IGSF21, ABHD2, RPS3, TPX2, EPHB4, CALCOCO2, MSRA, SEMA3B, MT2A, LRRN1, ARF6, SLC25A48, GALK1, TAX1BP1, IL15, PSMD8, TP53BP2, ARHGEF6, AR, KCND2, ILF3, CD177, RIN2, SCARB2, ARAP2, ASCC3, RAB17, ATP5F1B, PIK3CB, AKR1C3, C1orf21, FICD, HSPA4L, DNAJC13, DNAJC4, MFN1, GSPT1, ENOX2, SHISA4, SEC63, HEXIM1, PLEKHG6, NREP, SMIM3, ZMYND8, NEK2, SLC51A, NCOA7, TCERG1L, EZR, GSTA2, HSD17B8, UNC93B1, ZNF367, ZNF619, ZNF491, RALGPS2, VGF, NR3C2, APLP1, H3-3B, SACK1D, ACP3, PIK3AP1, FGL1, FZD2, C11orf68, FAH, SEC23B, SMYD2, BCAS1, ENSA, ZNF502, RAB32, ZNF212, SLC31A1, ZNF622, SLPI, CLPP, MAP3K10, REEP5, LARP7, ADI1, GTF2E2, ADD3, IGFBP3, IL32, RAB31, H2AC6, HHAT, PCSK6, SLC39A14, GPR63, ZNF316, USO1, JUND, RHPN2, DEUP1, LMBRD2, SLC25A16, WDR91, SUSD2, GALNT7, SPIRE1, RASD2, GPX8, CCNO, ANK2, EPG5, EPHA6, ACSL3, TPM4, CXADR, CYRIA, HSPA6, TPBG, ITPR2, GNA14, IFIT1, RIMKLA, TUBG1, CFAP69, ZMYND10, RAB36, ACTRT3, TLE1, FSTL5, KLHL42, MAP1B, GPI, COL9A2, RASD1, OSTF1, DENND5A, ERVMER34-1, HLA-A, METRNL, ZNF629, PABPC5, RRM2B, SLC44A1, PTPRB, PXDN, TSC22D3, PTMA, H1-5, NLGN2, FAM89B, TMEM163, U2SURP, PKIB, ISYNA1, SHC3, EPHX1, PTK2B, CREBZF, NHSL3, MOSPD3, CPEB3, MACIR, CYSTM1, CLDN4, COL4A6, B4GALNT4, GFOD1, ALDH1A3, TK2, CLIP4, PHLDA3, NIT2, SORT1, UGT2B11, ALDH3A2, OSBPL6, ZYX, RTL6, SLC4A7, ITGA6, CDKN2C, LFNG, LRBA, LCP1, ZBTB12, DNAJC6, PLPP2, HOXB13, GRB14, GULP1, SETD7, EZH2, MAP4, RAPH1, CRYBG3, PCK2, MID1IP1, PRDX4, GPCPD1, RANGRF, ADAM12, ZBTB34, SLC44A3, RWDD2A, ERFE, LACTB2, ZP1, CHST12, SLC16A9, ALDH9A1, PLK2, PGRMC2, PALM, SCHIP1, UFC1, DPH5, CAP2, RHOC, HSPA9, AGO4, ZNF668, AFF4, PRKDC, TJP3, PITPNA, ATXN1, THBS1, DPP4, ZFHX4, NCAM2, CD24, PCDH11X, AMHR2, STC1, BMP6, CTSK, PDIA5, DEFB132, HIGD1A, GCHFR, GNPDA1, NXN, ADAMTS3, REEP1, MICAL1, KIF1A, FGFRL1, GPR160, JADE1, SKA1, ENTPD3, SLITRK6, NEDD4, LRATD1, TBPL1, MKLN1, SYPL1, ADAMTS15, FAM76B, MOV10L1, ATF3, ST3GAL4, CCDC149, DUSP4, SRP72, HDHD5, DGKB, PPEF1, RPL22, DNAJC3, SLC16A3, PREB, SPON2, PTCH2, CDKN1B, HES6, WSCD1, MYOZ1, PLAC1, HMGB2, LMO2, DIO3, SUCLG1, STON2, LGR4, ID3, HDAC9, AP4E1, BAMBI, MIF, TCEAL3, CCDC141, TMPRSS13, CAMK2D, TPT1, ENDOD1, COQ10A, LONRF2, RNLS, ROCK2, BRAT1, DIO1, CPLANE1, GPR37, PIM1, ARG2, SCAMP5, LRRTM3, CCDC59, BCAS4, AIP, RAET1L, MAB21L4, ANKRD29, DDB2, MIA3, SEPHS2, MACROH2A2, TUSC1, DLG2, TRIM49D1, PCGF3, TLCD2, DCPS, COMTD1, OLFM1, TNK2, RPL27A, GRHL2, KPNA2, TPD52L1, LRRC8D, IFI27L2, FBXO28, SLC38A2, SULT2B1, GPRC5C, RETREG1, NCOA5, TALDO1, DHRS3, SPRYD7, GUCY1B1, IFI6, PTPRN, SMO, LPCAT3, C21orf58, SRP14, HOPX, ARFGEF2, SERPINI1, AMN1, ECHS1, SMIM10L2A, MARVELD2, REEP6, F2R, VPS37C, MPZL1, KBTBD8, FAM177B, EPRS1, PRPS1, NOMO1, RAB9B, PSMD10, CBX1, ONECUT2, CRYL1, PIGC, EGLN2, BCL11B, LIMCH1, TARS1, CHPT1, MAGEA8, PWWP3B, CDON, ERVK3-1, PEG10, DSP, COPS3, GAMT, CCDC71L, BUB1, FAM216A, MFSD6L, TARS3, FNDC4, SEC61G, SMC4, C1orf116, SLC5A3, TAMALIN, EGR1, CXXC4, TCF3, ANKRD17, MRPS35, ZNF202, CHRNA7, ARHGAP24, DDX53, RAP1GDS1, MMP13, MAT2A, CNBD1, NEK3, EPB41L4B, GAGE12F, IPO11, CRISPLD1, CD99, PSRC1, PPP1R14B, ARLN, NAA20, RUVBL2, BEND3, ZNF354C, PDZD2, PGM5, STMP1, RYBP, H2AC12, CAMK2N1, SOWAHB, UCHL3, CCNB1, ACACA, AZGP1, ZNF595, EFNA4, SPART, WNT5A, TMEM47, MOCOS, DUSP1, NIBAN1, TBX15, PRUNE2, NOMO2, CDKN1C, STAT3, MAPK8IP2, PPP4R4, ARTN, ANK3, L3MBTL3, ASZ1, CD274, EDA, DYNC1H1, MEIS2, IGIP, CAPNS1, PNMA3, SLC7A1, HSD17B7, EGLN1, FN1, VHL, HDAC7, THAP12, KCNS3, RTF1, ZNF35, HLF, PTPRR, HPN, SELENOW, SORBS2, TNFRSF12A, KIAA2013, PSMD14, ADRB2, CUL4B, C20orf96, C12orf75, PKM, KHNYN, NOTCH2, CDH26, CT45A10, TRIM47, COXFA4L2, DEPDC1, SAR1A, RRM2, ATP11A, SCCPDH, MON2, PFKFB4, CASP6, MCL1, ZNF518B, APOD, TOB1, VWF, BHLHE40, POU5F1B, DIPK2B, PRXL2A, PGM1, CERS4, H2AZ1, LMAN2, FIG4, HES4, BTBD2, NAXE, IGSF9, RPS26, HNRNPF, SFTPA2, DGCR2, TBC1D4, KLRG2, TCEAL1, SGMS1, CSF1, RLIM, RGS3, PRNP, MAML1, PPP2R5A, TUBA1B, CMBL, PLK1, GSTA1, SCGB1A1, GNPTAB, TMEM45B, UBTD2, ABLIM2, SERAC1, H4C1, HPS3, TUBA1C, DHRS7B, CPNE3, GAGE12C, LHFPL2, TULP4, LDHB, TGIF2, PIGH, C1orf53, KCNMB4, KHDC1, DNAJA3, SOCS6, ANXA5, CDC42BPA, PARD6G, UBE2R2, FAM86B1, MDK, MGA, CASC3, DNAJC12, TNFRSF10C, CRISPLD2, ADSS2, RANBP3L, MPHOSPH6, GPRIN2, NLGN1, MEX3B, NFE2L3, ANKRD22, SPATA18, TINAGL1, CCDC186, GOT2, FAM174B, CNIH1, ALS2CL, BCL7A, GINM1, CNTN4, STXBP6, BEND7, POFUT4, IARS1, RHOF, DCUN1D4, FAM120B, HOMER1, NEU3, CITED4, IQGAP2, PAM, FAM8A1, CDK5R1, ADAM15, USP10, S100A9, DPYSL4, LMAN1, TGM3, GTF3C6, CIPC, DHCR24, PCDHB2, TUBA4A, AKR1C2, ZNF727, TMEM45A, TCF12, COL1A1, MAP3K8, APOF, ATP6V0D1, GUCY1A1, NUDT16L1, CDCA3, MEX3D, LAMTOR2, WARS1, ZNF728, SLITRK3, STXBP5L, TXNDC5, EFS, DICER1, PLPP1, CNBP, ATXN7L3B, THAP8, TRIM36, ADPGK, ANKRD36B, HPGD, UBA1, LRCH1, PKNOX2, KCNH2, NALCN, PPP1R16A, RPS17, CDH15, PIK3CD, MAPK8IP1, PKIA, LPIN3, MAD1L1, WDFY3, DDIT3, AADAT, PEA15, NUP54, DTX3, TRIM7, ARHGAP28, KBTBD7, SKAP2, MPZL3, ATF7IP, P4HB, SMAD5, CUZD1, LARGE2, BAP1, HERC3, RETSAT, LMO4, EEF1G, ASPM, MBD3, FUZ, CASTOR2, RGL1, RPS25, PPP2CB, TSPYL1, PSAT1, PGD, PARVA, SLC30A10, NFYB, NAT2, HECTD4, ROBO1, UAP1, MB, DSC3, TMEM123, UGGT1, KCNK1, SH3BGR, LRRC37A3, PLA2G4A, GAREM2, DOCK3, HOXA6, SORL1, PLOD2, SCFD2, SLC12A2, CCS, PIAS2, STEAP3, ROCK1, CAMKV, NEIL3, CXCR4, PGK1, CCDC88B, DDX17, PLCG2, TCEA1, MCC, PRMT6, ALKBH5, H3C11, MMP16, SOWAHC, ELOVL6, C2orf76, SP110, NBAS, ISG15, ZNF467, GPAA1, GALNT3, PLCH1, PAFAH1B2, CDC45, SLC15A2, WIZ, ZSCAN26, TAP1, SND1, TBC1D24, RTN1, SNU13, URB1, C2orf72, TIMP2, ABCG1, GSTO2, SBK1, MFN2, CYP4F11, SUZ12, COPA, EFHD2, BMAL2, OPRK1, FNIP2, TMEM14A, CLIC4, NRG3, TOX3, KBTBD11, FAM13A, SESN1, PRDX5, ADGRB2, H2AC13, TPMT, IDE, NETO1, GNB4, SULT1A1, ERGIC1, STX10, FBXO42, INSIG2, PPARG, FBXL15, SP4, MITF, NPTX2, CEBPD, UBXN1, PRKAA1, ANKRD65, ZBTB10, TTC13, SF3B5, REXO1, PRR16, RNASE4, FERMT1, PLEKHO1, ETNK2, ISCU, AKR1C1, NVL, ZNHIT2, EPOP, ARNT2, PGM2, H2BC13, ASAH1, PCDH11Y, GALNT18, LUZP2, MAGEA10, FARSB, H2AJ, FUCA2, MRPL23, DNAJB9, RCAN3, PARP4, TINF2, MMGT1, CD109, CDCA8, ZBTB16, AP1S2, GNG4, REPS2, CKS2, RUNDC3B, MYO6, STS, AGFG2, TRIM38, UNC5B, GTF3C1, SPEF1, SACK1H, ITGA2, RBCK1, C11orf71, TMEM170B, ZBTB26, CUEDC1, NUDT4, TMEM182, IYD, ZBTB45, CENPE, OASL, ARRDC2, TAGLN2, KIF3C, SHROOM3, RHOG, H1-6, OTULINL, SEMA4C, THSD4, AURKA, AGTRAP, SLC7A2, TBL1XR1, RCAN2, SCARB1, RNF145, MAGED1, SSR1, B4GALT1, LMTK3, SEL1L3, LRP4, AHNAK2, UCHL1, SLC6A8, SLC4A2, ATG3, SRC, ATP5MC3, COPG1, TRIM68, RABAC1, ME2, SDSL, BMF, CYTH3, KDELR2, VANGL2, GATA2, LRRC42, NWD1, PDRG1, PTPRS, TMEM181, SLC22A1, CSTA, ADAM7, P4HA1, EXTL2, COLGALT2, SH3BP5L, CCNDBP1, NUP93, FBXO32, QKI, IFT57, EIF2AK4, LRRC32, FSTL1, SESN3, UHRF2, IFIT5, ZFTA, VEGFA, ZNG1A, GFPT1, HSBP1L1, HSPA5, ZNF648, PTK7, UBE2D1, RBMS3, ACP2, POLR3B, TLL1, EXOSC8, ZNF792, ITGB1, LIFR, RPAP1, WWTR1, CHD3, ERBB4, BEND4, HAX1, UBR5, RBM41, GHR, DNAJC22, TMEM267, CGNL1, HMGN4, GNS, SLC22A10, PRAC2, IQGAP3, TMSB4X, REPIN1, HOXC12, LDAF1, SLC43A1, STK35, SEC11A, PIMREG, ELOVL1, AGR2, HMGCS2, CEP70, THAP11, ARHGAP29, GASK1B, ATP8A1, HMMR, RELN, SOX4, ABHD17C, DBI, ZBED4, RTN4R, PPFIA4, NAP1L1, GOLPH3L, SDC4, ATAD3A, ZNF558, KIF11, GNAI1, RNF11, PIGK, STK17B, LHX6, SLC6A9, SAMD13, PRAC1, TDRD7, SLC33A1, CNTNAP4, SEMA3C, DIPK1B, NBL1, CEP192, ZNG1E, LDHA, GTF2I, SFMBT2, MAGEF1, GRIK2, PHLDA2, CPT1A, CEL, SLC30A4, PLEKHB2, FADS2, COLEC12, ASNS, PYGB, CBLC, ATP1B3, CROT, CAMK1D, KCNQ4, KIF5C, LMNA, EGF, MAPK14, RIGI, DAB1, MDGA1, DNAJC10, DDX60, MYBL1, TRAM1, SETD1B, BLTP3A, ZNF784, VPS37B, SYNE3, ULBP2, MAP3K11, PACSIN3, BNIP2, SNN, POLR2M, KNSTRN, NCAPG, MT1F, CBLN2, EMC3, HTR7, ME1, RAB27A, TSKU, MID1, PYCR2, STX19, CKAP5, ZNF711, LYN, GTPBP2, NRGN, LY6E, KLK2, SCD, ARL2, GPD2, TRERF1, ZNF253, MPZ, LARP1B, FFAR2, OCIAD2, ACTL8, SMARCD2, N4BP3, NME5, HMGCR, DUSP5, CD55, TOM1L2, SWT1, EPS8L1, COBLL1, HK1, AKAP12, VMA21, IVD, ZNF395, ID1, MAGEA1, CDKN3, PLA2G4D, NCALD, KLK3, LPXN, IL17C, ZNF697, RLN1, TTLL7, PFKP, GCLM, DHRS2, HSD17B12, HDGF, TTC39B, KCTD9, CENPF, NPEPL1, CCDC177, IL1RAPL1, PLAAT3, PLCD1, USP43, NCOA2, ARHGAP6, PIK3R2, ADRA2A, SNRNP70, GAPDH, CADPS2, VPS51, RAI2, BCL6, RASSF2, BMPR2, PTPDC1, HIBCH, PANK1, KLHL1, UBE2E1, SLC35B4, FAM234B, COL4A5, QNG1, ARPIN, ALMS1, CKB, UGT2B10, PAGE1, PDK3, USP24, DSC2, LSM11, RNF187, GAGE13, ZNFX1, LYPLAL1, TNFAIP8, PLEKHF1, DOCK7, GCN1, RASA3, VWDE, LASP1, CDS1, RADX, GPC2, CLK2, TSHZ3, IL20RA, PABPC1L, ITPR1, NKX6-1, PMVK, ARPC5L, PSMA4, PMAIP1, MAP1LC3B, SAMD5, DSTN, IRX5, GRPEL2, PRCP, PRR15L, DUSP9, VPS13D, SLC1A4, KCNN2, SPG11, ABCA3, RNF144A, HOXA5, CGN, QSER1, DYNC2H1, SCNN1B, EGFR, ANKMY2, UBR4, CCND3, CYP2J2, SPRING1, CIRBP, CD36, ENOX1, CDC42, DNAJC1, ARHGAP20, LENG9, BLZF1, FKBP1A, SYN2, PFKFB2, KRT14, TIGD3, AMOTL2, SLC39A8, AGPS, ISX, ADAM2, SIRT1, PPIC, RNF144B, AP2B1, SERPINB8, PRADC1, CHST14, RELA, DARS1, RNF34, NUSAP1, OGFRL1, KCTD12, SOX11, ATP2C1, SEC11C, MECP2, FEZ1, IFI44, DELE1, GSTA4, ENPP3, SLC3A2, FBLIM1, RIMS1, GTF2H2, UBE2Q1, JADE2, RASSF8, ZNG1F, EFNB2, SORBS3, CAPZB, ADA2, HSD11B2, LGALSL, RLF, MYBPC1, ADAM9, GPM6B, PLOD1, C1QTNF1, SNTA1, VPS13C, NOL6, HLTF, GPR176, DNMT3A, POLR1F, PLS1, TEX30, RASAL2, MACROD2, ALDOA, WDFY2, SOCS5, BLVRB, KIRREL1, HADHB, KDM2B, GMPPA, H4C11, ATP1B1, LRFN4, SIX1, DYRK3, ANKRD36C, KTN1, NUDT22, SQOR, CHCHD10, LEF1, TLR3, MZF1, PTGR1, FAM110B, PELI2, PLAAT4, CDCA7L, NSMF, REEP4, PLP2, LDLRAD4, CCDC28B, QTRT1, SLC25A33, SHPRH, ARHGEF37, PDHX, NARF, ANKRD24, MGAT2, ARHGEF2, AMD1, BACH1, TMEM132A, RHOB, ADAP1, BNIP3L, ACTN1, CEP41, ATXN7L2, TMEM184A, KLK4, CHORDC1, TP53I11, LTF, ZMAT1, FUT3, SGK1, STMN1, ZNF419, ZNF692, MAGT1, AARS1, TMEM144, CFAP107, PDCD11, PTK6, OAF, FYB2, FAS, DAXX, ARHGAP39, TMEM140, BOK, ZDHHC13, ANTXRL, C1orf198, ALPK3, NECTIN3, FZD9, AHNAK, MRPS26, NETO2, ARL1, GJB1, MAPK10, SLC19A2, CPEB2, KDM3A, XPO5, RBBP8NL, TCF19, RBM24, FRAT2, EFEMP2, AIG1, DTNBP1, FSCN1, CPT1C, PLD1, C1QTNF6, CDC42EP3, STARD4, FKBP5, ZFAND3, H4C3, IFIT2, HIF1A, BCKDK, SI, ITGAV, H2BC11, ZNF688, TRIM27, PLEKHA5, MAPK13, SELENOI, ZWINT, GK, DAP, ATP6V0E2, CCDC102A, B4GALT5, DSEL, FZD5, H4C12, EML3, ESYT1, LBR, CALD1, AMIGO2, ASS1, TSPAN6, COL18A1, CORO2A, IGFBP2, ETHE1, FSD1L, PRKCH, KNTC1, NAV3, MINDY1, LPAR6, CAB39L, KREMEN1, WNT9A, CAPS2, GRK3, INTS14, ACBD7, CARMIL1, CTAG2, C9orf152, PDE9A, ESRP1, POLM, ORMDL3, ZNF74, NOP53, GRIN3A, BBC3, RPN2, TMEM121B, SLC39A10, MCTP2, PHGDH, ATF4, SERINC5, RGS9, CMKLR2, PARP8, RNF128, PTGFR, ZNF146, DLAT, PSD4, SS18, CCNL2, ATRNL1, ID2, FBXO43, CLDN8, TRIB3, TTYH3, ENO1, NALF2, CFAP141, CSRP1, TRPS1, DIAPH2, MKI67, ZBTB18, CA12, TMEM87B, PDE4C, SCRN1, BTG1, ACAA2, RGPD5, GLUL, GOT1, PNPLA7, BDP1, AKAP5, CEP55, S100P, SCNN1G, PLS3, RPS6KA6, FAM111B, S100A13, USP9X, THRB, CDV3, SLC1A1, PPP1R26, KLF5, SH3GL2, RHOH, SGK2, CBFA2T2, OSTC, UNC13B, ABHD6, WNT10B, VARS1, TFF3, LRRC59, ZNF365, TNFSF10, CYB5R3, CPLX1, AFF3, ECI1, ZNF569, MAP3K20, FBXL19, SEC16A, SLC30A7, SMIM1, MAN2A1, RPL31, HES1, HERC4, HADH, TNFRSF19, MIA2, NFRKB, TMEM40, ALDOC, MAP7D1, RBM15B, PLXDC2, NAMPT, ZSCAN18, GBF1, IFT81, NTNG1, MFSD6, TPM1, RANBP2, TNIP1, ANP32E, ST13, CENPU, WASF1, TGM1, PNPO, GPD1, CHAC1, MAP2, CLIP1, ECI2, KIF26A, MAPRE2, OXCT1, PCNX2, TMEFF2, C3orf70, RFC1, LGMN, PRKAR2B, NLRX1, EPHA7, NECTIN2, TMSB15A, GAL, TUBB4B, FYRD1, LRFN3, EIF4A2, KRT19, VSTM2L, GNAQ, TTC39A, SLC7A5, PTOV1, SUSD5, SMARCA2, TRIM26, ADORA2B, CDCA7, GOLGB1, PCCA, MDH1, TRPM4, ZNF681, CSNK1E, SLC2A12, FAT1, EHMT1, WNT3, B3GALT6, E2F1, TDRP, RACGAP1, SERPINE2, PNMA6A, NUDT11, BRCA2, ARL8B, SH3BP5, UPP1, NAALAD2, RHOQ, EFR3A, INPP5A, CLGN, SLCO5A1, CCDC74B, MORF4L2, CELSR1, H1-0, CCNJL, ZFY, RPS27, AGXT, TK1, NCK2, DGKH, VTA1, ARHGAP10, LONP2, TOP2A, MTHFD2, TRAP1, GUCY1A2, RAMP1, KRABD3, FAXC, HK2, FBLN7, MAL2, NCR3LG1, ILRUN, NEURL1B, CHAC2, GCNT2, ATP8B1, CDKN1A, HCCS, SEC61A1, YWHAB, NET1, PRR12, MTMR6, MACF1, RIPOR2, FIBIN, GADD45G, ZNF362, MYO1B, HMOX1, FHDC1, RBP7, CASD1, BHLHA15, CKAP2, TM4SF1, MTMR9, GLMP, TDRKH, LRRC26, MTO1, FAM50B, NUCB2, APPL2, FANCF, RNF41, USP25, VAV2, ARHGAP35, SMOC2, FLNB, TUBE1, CDC42SE2, PPA2, BIRC5, IKZF3, BCS1L, MELK, SLC35E2B, TIMM23, NAPEPLD, MINK1, CNTNAP3B, MAGEA2, MSL1, PTPN12, SPOCK1, SESN2, EOMES, CYC1, SOCS2, TNFRSF10D, LGALS3BP, RNF122, H2AC20, SYT4, MBNL3, ARHGEF26, NQO1, DDIT4, PGC, RNF43, DEGS1, WFS1, CDK2AP2, RAD23B, PSME2, TMEM14C
Column: pnas.2114324119.sd01.xlsx-DifExpGenes-gene; pnas.2114324119.sd01.xlsx-SigDifExpGenes-gene

Genes (39): CXCR5, HOXC13, C1orf115, CYB5D1, KCNS2, KLHL11, TMEM184A, DGKQ, KLHL20, MSH5, UGT2B4, FASN, RNPS1, EHMT2, BAG6, C1orf210, MARK3, SLIT2, RBBP5, TAX1BP1, SLC22A3, MYO1B, IFRD2, STK11, SLC26A5, PLD5, ABCA12, ATAT1, IRF7, NOSIP, NELFB, OLA1, ANAPC16, MCCC2, PLCB4, ISG15, FNDC9, TRAF7, RPL36
Column: pnas.2114324119.sd01.xlsx-CTRL_Peaks-Nearest_Ensembl; pnas.2114324119.sd01.xlsx-CTRL_Peaks-Gene_Name; pnas.2114324119.sd01.xlsx-CTRL_Peaks-Gene_Name_1

Genes (136): CAMKK1, CCNT1, MYH14, TRIP11, MAP3K8, RNF34, CNTNAP5, ATG2B, EDEM1, TP53BP1, RAB8A, NR1I2, SH3KBP1, SPATA33, RGL2, EEF1G, MAP7D3, GASK1B, GARIN6, TLK1, ART3, JSRP1, PHF14, DPH7, FBLN5, ERGIC2, ADSL, PTCHD4, PSMC3IP, RPS13, CAPS, DEFB131B, NELFB, NPIPB8, TAFA2, KIF20A, KDM5C, AMHR2, MID2, MCRIP1, CORO6, DUS1L, IRAK1, ZNF260, WNT2B, STIMATE, DDX28, SESN1, ANGPT1, RBM17, SS18, HCAR2, PTPN12, KANK2, MAF1, ADGRA3, ALMS1, PLRG1, SLIRP, ZNF805, SMG6, BBS10, CIMIP2A, GDPD1, PDPN, MCCC2, PLCB3, NUCKS1, DGAT1, LMAN2, GMNC, ZNF324B, RERE, ANKRD65, ATPAF2, NSD1, SNRPC, SLC26A1, RNF220, ABCA12, COX6C, FASN, ZNF595, EIF1AY, PRCP, MACF1, IFI44, SCRIB, MVP, BOP1, DNAJC5, CFTR, ZNF446, UBR2, PDZD9, BRINP3, ANKRD13A, CDH11, BRIP1, EPHA3, USP37, UQCC5, OAZ3, MBL2, SULT1A1, C1GALT1C1, FAHD1, PGGT1B, PPFIA2, GPT, LBR, PLEC, SLF2, MPV17L, EIF4A3, ZNF396, CTSK, ENTR1, THEM4, TBCK, FBXW5, LRRTM4, MTHFD2, POFUT3, NTHL1, UNC119B, TBX3, ARHGAP45, H2AZ2, RANBP3, VMA22, SAMD13, CCDC78, VBP1, RIC8A, IQGAP2
Column: pnas.2114324119.sd01.xlsx-ENZ_Peaks-Nearest_Ensembl

Genes (131): CORO6, RPS13, SH3KBP1, JSRP1, ZNF595, DUS1L, PDPN, BRIP1, PLCB3, UBR2, MCCC2, TLK1, IFI44, SPATA33, PGGT1B, BRINP3, DNAJC5, THEM4, DPH7, FAHD1, EDEM1, MPV17L, PLRG1, RANBP3, SMG6, VBP1, ADGRA3, H2AZ2, AMHR2, PTPN12, EPHA3, RNF34, MBL2, LRRTM4, EHMT1, FASN, NTHL1, SLC26A1, UQCC5, SS18, MID2, CIMIP2A, GDPD1, KDM5C, CTSK, ANKRD65, CNTNAP5, ZNF396, PDZD9, RERE, MAF1, POFUT3, USP37, ABCA12, GARIN6, TP53BP1, MAP7D3, EIF4A3, SESN1, PHF14, MCRIP1, PTCHD4, C1GALT1C1, ARHGAP45, GASK1B, SNRPC, EEF1G, CCNT1, RGL2, CAMKK1, TBCK, SLIRP, TBX3, NPIPB8, FBXW5, COX6C, PPFIA2, ERGIC2, KIF20A, ZNF446, CDH11, ALMS1, SLF2, NR1I2, ZNF324B, RBM17, NELFB, CAPS, VMA22, ZNF260, NSD1, RAB8A, ATPAF2, TAFA2, FBLN5, WNT2B, MYH14, OAZ3, ENTR1, ZNF805, CFTR, STIMATE, DDX28, MAP3K8, ATG2B, PRCP, ANKRD13A, MTHFD2, EIF1AY, HCAR2, GMNC, PSMC3IP, MVP, MACF1, ANGPT1, TRIP11, SULT1A1, KANK2, SAMD13, UNC119B, LBR, IQGAP2, GPT, RNF220, NUCKS1, BBS10, ADSL, PLEC, LMAN2, ART3, CCDC78
Column: pnas.2114324119.sd01.xlsx-ENZ_Peaks-Gene_Name; pnas.2114324119.sd01.xlsx-ENZ_Peaks-Gene_Name_1

Genes (11): BRINP3, RGPD5, ANKRD65, FUZ, ZPLD1, ZNF628, IL1RAPL1, C12orf60, PTPRR, COL5A2, S100A13
Column: pnas.2114324119.sd01.xlsx-Sheet2-GeneName; pnas.2114324119.sd01.xlsx-Sheet2-gene

Genes (20): DOCK7, PLXDC2, ALMS1, TMEM144, EHMT1, LIN7A, ITPR1, ATXN1, MBOAT2, CILK1, LARP7, GASK1B, ATG2B, LRRC37A3, MOV10L1, RNF144B, CAMK2D, EPHA3, MVP, MECP2
Column: pnas.2114324119.sd01.xlsx-Sheet1-Unnamed_2

Genes (492): CLEC2D, ANAPC11, THOC1, CENPX, MED13, ADARB1, EIF4EBP1, SIRT3, KIF20A, PIK3R1, NKX3-1, CTNNA1, PACS1, FLAD1, CXCR5, SCARB1, PIEZO1, ISG15, ACSM4, CORO6, ZNF260, SMN1, MRPL36, NLRC4, EHMT2, DRD4, DPEP1, MAF1, POFUT3, CD27, MAP7D3, OLA1, ARHGAP23, RPS13, PTPN12, HOXB13, ELP3, TMC6, DDX28, IMPDH2, SERF2, EIF2B5, CCNT1, GDPD1, FASN, PLCB4, CDK5RAP1, RNF144B, NTHL1, THEM4, SGSH, UVRAG, PCMT1, ACOX1, NPIPB8, RBBP5, FOLH1, ART3, GPR63, LSS, GPT, GTF2H2, FOXP1, RNF41, RGL2, PDPN, PLRG1, WDR93, EHMT1, PHF14, ZNF324B, EDEM1, NPRL3, HOXC13, CFAP69, IQGAP1, BCAP31, CPTP, GLDN, ETNK1, FBXO47, PRDM7, MSH5, LPCAT3, MRTFA, ARHGAP11B, LYRM1, NLRP6, EPHA3, ZNF805, SNX13, ULK4, TTC4, ZFHX3, MYH14, TAFA2, IKBKG, ZNF777, SLIT2, SLC16A7, BZW2, FBXW5, CFTR, SLC35A5, ARHGEF26, SPIN1, RNPS1, VARS1, FOXH1, ST18, SMARCE1, KCNS2, OAZ3, RPS2, CDH11, ALMS1, ZNF721, DTNBP1, PLD5, PSMB5, EIF4A3, ZNF7, MARK3, UGT2B7, SCAP, BORCS7, ANKRD65, SF3B4, SLC33A1, TBC1D1, KLC2, TRPS1, EME1, WFIKKN1, TBX3, TMEM175, KIF2C, SHARPIN, MOBP, ERGIC2, COX6C, MAP3K14, C1orf210, P4HA1, AGGF1, FLT3LG, NXPH3, EEF1G, ZBTB47, NELFB, NF1, BRIP1, CAPS, PBOV1, PLAAT3, PGGT1B, DAD1, VBP1, STOX2, DPP4, SLITRK1, SMYD3, SLC29A2, CCNL2, NOSIP, RBM6, IFRD2, FARSB, UGT2B4, PNPLA1, MBL2, USE1, NUCKS1, STIMATE, DPH7, MEIOSIN, COG7, IP6K3, GUCA2A, TUBGCP6, FBLN5, CYP51A1, SEMA3C, CHMP2A, TP53BP1, ABCA3, GARIN6, PKM, RNF220, MTHFD2, SLC26A1, RNF126, CAMSAP1, PSMC3IP, RRAS2, IQGAP2, PTCHD4, ANAPC16, BAG2, BICRA, MAPK8IP3, SLC3A2, CCDC91, POLR3K, UBR2, LPAR6, TM4SF20, SESN1, ATG2B, VAV3, SRP9, LBR, RERE, UIMC1, LCOR, MOXD1, GNG4, TMEM14C, NIT1, CYSRT1, TMEM150B, ZNF446, SPON2, UNC119B, RAB11FIP3, PDZD9, PPM1F, FOXA1, RPL28, PGBD2, COL23A1, TUBGCP4, CTSK, SSR2, PLEC, FAHD1, ACY1, WRAP53, PRCP, BRINP3, BANP, SMARCA2, EDIL3, LRRTM4, GRIK2, TONSL, MANEA, NAIP, BBS10, TMEM240, KDM5C, CNTNAP5, PXDNL, PPP1R12B, LIME1, COX7A1, TRAF7, EPHA5, NUDT13, MYLK, H2AZ2, CC2D1B, CPNE3, MACF1, LMAN2, ANKRD13A, PYM1, YKT6, SLC25A20, GNL3L, CCDC78, ASH2L, SH3KBP1, ATAT1, ADGRA3, CTTNBP2NL, FNDC9, TRIM77, ZNF775, WNT2B, UBE2I, WDR45B, ATG4D, CDH2, SOCS7, TRIP11, MVP, ADSL, FMR1, STK24, CYB5D1, SUCO, MED18, TAF4B, HSPB9, PBRM1, SAFB2, IL4I1, CDK11A, NSD3, PRUNE2, ARHGEF15, GMFG, POLD1, PPP6R2, ANKRD18A, MCRIP1, MECP2, ARHGAP45, SLC38A10, CS, TRIO, PRPF40A, ATPAF2, PLD2, STK11, CNTLN, C8orf33, ENTR1, SNRPC, RWDD1, RAB8A, IRF7, MPV17L, PTPA, TSC2, FANCA, RHBDL1, SAMD13, HELQ, SLC22A3, AMIGO2, PSMD13, CHAF1A, TBCK, RANBP3, FER, RALB, OTUD3, CD300LG, CPNE7, CCDC88C, ZNF396, RFPL4B, DCBLD2, FAM193B, HIRIP3, SHBG, LMO7, MRPL41, KLHL20, GSK3A, F8, MID2, MYO1B, TRAPPC11, CBX5, JSRP1, TRPC3, DUS1L, COX7A2L, CAMKK1, MAGEA9, TPI1, FAM131A, MPHOSPH8, MAP3K8, EIF3J, GMNC, HCAR2, KIAA1217, IL13RA1, GBA1, ECI1, ZNF251, RBM17, NSD1, OST4, GCLC, KBTBD3, USP37, GOLGB1, MGAT5, BNIP2, CENPA, RAD54B, SH3BP5, NAT14, HAND1, CARD9, PSMB9, TBX10, IDUA, EIF3CL, SS18, KLK2, C1GALT1C1, ZNF595, RPL36, UBE2J2, EDF1, SPATA33, TCEAL7, NR6A1, SBF1, GNRH2, CD274, PPFIA2, WDR72, KCNAB2, SMG6, EXOC3, BMP1, SLC26A5, PPP4R3A, PSPN, ABCG1, ABCA12, NR1I2, ZBTB10, BRAF, WDR83, IFI44, CUL2, COLEC12, SLF2, MDP1, DNAJC5, TAX1BP1, MAEA, SHC1, ARMH3, GTF2H2C_2, KANK2, TTK, MPND, NPB, AMHR2, SULT1A1, MCCC2, C1orf115, RNF34, DGKQ, REL, ZSCAN20, ZNF133, RNF213, PARVB, LIN9, DCUN1D2, CIMIP2A, HNRNPH1, RASSF9, PACSIN3, KDM2A, EIF1AY, MAN1B1, BAG6, CMTM3, ETV3, ZNF584, ERVFRD-1, C1orf216, AP2B1, UQCC5, KLHL11, INTS11, SLITRK6, TMEM184A, BCHE, VMA22, SYT1, HECTD3, ARFIP1, SSU72, ANGPT1, TLK1, KCNS1, VMP1, ETV1, LY6G6D, INTS12, H4C14, CCDC57, MGAT4A, SLIRP, PLCB3, PRKAG1, KCTD2, KLF17, GASK1B, CARMIL2
Column: pnas.2114324119.sd01.xlsx-CompareAcrossTwoExp-Gene_Name

Paper: PMC9173765
